Source: Rummagene, which extracts columns of genes from supplementary tables. Genes are given as human symbols even where the study used another organism, and not in the table's order.

Genes (202): ABCF1 ABT1 ADAMTS2 AGER AGPAT1 AIF1 AKT3 AMBRA1 ANK3 APH1A APOM AS3MT ASPHD1 ATG13 ATXN7 BAG5 BAG6 BCL11B BOLL BORCS7 BRD1 BTN1A1 BTNL2 C4B C6orf47 CCHCR1 CDSN CHRNA3 CHRNA5 CHRNB4 CKB CLIC1 CLU CNNM2 CNPPD1 COA8 COQ10B CPNE7 CSMD1 CSNK2B CXXC5 CYP17A1 CYP21A2 DDR1 DGKZ DNAJC11 DPEP2 DPEP3 DST EIF5 EP300 ESAM ESRP2 EYS FLOT1 FOXO3 FXR1 GABBR2 GNL1 GPANK1 GPSM3 GTF2H4 H1-4 H1-5 H1-6 H2AC11 H2AC13 H2AC14 H2AC15 H2AC16 H2AC6 H2BC11 H2BC12 H2BC13 H2BC14 H2BC15 H2BC5 H3C10 H3C11 H3C12 H4C11 H4C12 H4C13 H4C8 H4C9 HLA-B HLA-DPA1 HLA-DRA HLA-F HMGN4 HSPA1B HYI IER3 IP6K3 IREB2 ITPR3 KCNB1 KCNJ13 KCTD13 KDM4A LCAT MAD1L1 MAN2A1 MAS1L MDC1 MFHAS1 MICB MLN MOG MSANTD2 MSH5 MUCL3 NFATC3 NKAPL NOTCH4 NRGN NT5C2 OR10C1 OR11A1 OR12D2 OR12D3 OR14J1 OR2H1 OR2H2 OR2J2 OR5V1 PBX2 PCCB PGBD1 PHF2 PLA2G15 PLCL1 POLR1H POMC POU5F1 PPP1R11 PRR3 PRRC2A PSMB10 PSMB9 PSORS1C1 PSORS1C2 PTPRF RERE RETREG2 RFTN2 RNF39 RPP21 RPRD2 SAPCD1 SEMA6D SFMBT1 SLC12A4 SLC16A10 SLC45A1 SMG6 SNAP91 SNORC SORCS3 SRPK2 STAG1 STIMATE STIMATE-MUSTN1 SZT2 TAP1 TARS2 TBC1D5 TCF19 TCF20 TEK THOC7 THRB TNXB TRAF3IP2 TRIM31 TRIM38 TRIM39 TRIM39-RPP21 TRMT61A TSBP1 TSNARE1 TUBB UBD UQCC2 VARS1 VARS2 VSIG2 VWA7 WBP1L WBP2NL XRCC3 ZBED4 ZDHHC2 ZFP57 ZKSCAN4 ZNF322 ZNF365 ZNF408 ZNF804A ZSCAN26 ZSCAN31 ZSWIM6
Column: aging-12-102735-s003..docx-0-Gene_name
Caption: SCZ that also were associated with at least one of the four smoking phenotypes (**Supplementary Table 3**)

Genes (149): ADRA2A AKT3 ALPG ALPI AP2A2 ARHGAP22 ARHGAP25 ARHGAP29 ARHGEF10 ARHGEF10L ARHGEF3 ATOH1 ATP1B1 ATP2B4 BARD1 BIN1 CACNA1D CACNA2D3 CALD1 CAMK2A CAMK2D CD38 CD72 CDH12 CDKN1A CELSR2 CISH CLCN6 CLNK CLSTN1 CNN3 CNTNAP2 CPLX1 CPOX CTBP2 CTNND2 CUBN CXCR2 DAPK1 DAXX DFFA DGKZ DOCK2 DUSP10 DUSP4 EDN2 ENAH ENPP1 ESPN FASLG FER FGD5 FGF8 FOXP1 GAD2 GNA12 GNRH1 GPSM3 GSX2 HDAC1 HRH1 HTR1B HTR2B HTT INHBA INPP5D ITGB6 KCNA3 KCNQ1 KCNQ3 KLF7 LEF1 LMX1A MAD1L1 MAP3K5 MAP4K4 MEF2C MRAS MYL3 NCK1 NDUFAF4 NDUFS1 NMUR1 NOS1AP NOTCH1 NPM1 NUP43 PAK2 PARD3 PCDH12 PER3 PIP5K1A PLAT PLD1 PLEK PLXNA1 PPP1CB PPP2CA PRKCZ PSD3 PTK2 PTPRJ PTPRN2 PURA RAB18 RABGAP1 RABIF RALA RALGDS RAPGEF1 RGS10 RGS12 RGS14 RPS6KA1 RPS6KA2 RTP1 SEMA3C SEMA4A SH2B2 SLC12A7 SLC18A2 SLC24A2 SLC2A1 SLIT2 SNTB1 SOCS5 SORBS1 SORT1 STX1A SYNJ2 SYT2 TAP1 TBC1D14 TCF7L2 TGFA TGFBR2 TGFBR3 THEM4 TIAM2 TIGIT TNF TRIO TRIP6 UBA3 UBR4 UNC5C XPO1 ZFPM2 ZMIZ1
Column: aging-12-102735-s002..docx-0-Gene_names
Caption: and 38 of these genes had at least two independent pieces of supporting evidence (**Supplementary Table 5**)

Paper: PMC7041787
